Paper: PMC8873981
Source: Rummagene, which extracts columns of genes from supplementary tables. Genes are given as human symbols even where the study used another organism, and not in the table's order.

Column: Table10.XLSX-Sheet1-Supplementaty_table_8_The_survival_COX_regression_analysis_of_the_differently_expressed_genes_between_immnotype_A_and_immunotype_B_in_THYM
Caption: Click here for additional data file
Genes (155): ABCG4 ACER1 ACSM6 ADAM29 AKNAD1 AQP9 ARL14 ARL5C ARPP21 ASPDH BHLHE23 BNIP5 BRINP2 BTBD17 BTG4 CA1 CBLC CCL20 CCL7 CCR9 CD164L2 CD1A CD1B CD1C CD1E CDC20B CEACAM16 CELF5 CHRM1 CHRNA2 CHRNA3 CHRNA4 CLDN14 COLEC10 CREB3L3 CYP4F11 DAB1 DCST1 DEFA4 DNTT DPF1 DPPA4 DRC7 DRP2 DSPP EHF ERVFRD-1 FCAR FGFBP1 FGL1 FPR2 GATA4 GBP7 GFI1B GJB4 GLOD5 GPC5 GPR141 H3C12 H4C4 HAVCR1 HEATR9 HEPACAM2 HHIP HKDC1 HMHB1 HOXB9 HOXC10 HOXD11 HRK HSF5 HTRA4 IFIT1B IFNE IL27 IL36A KCNG3 KCNJ4 KCTD19 KXD1 LENEP LILRA3 LINGO4 LRFN2 LRRC14B MAGEA8 MAL MBL2 MEPE MOCOS MS4A8 MUC13 MYBPC1 MYBPH NDST3 OPALIN OR10T2 OR2L3 PADI3 PAK3 PAQR9 PAX2 PCDHA1 PCDHA4 PDC PIK3C2G PKHD1 PLEKHG7 POU2F3 POU4F1 PRKCG PRL PRMT8 PRR5-ARHGAP8 PRSS1 PTCRA PTGDR2 PURG RAG2 RFX8 RORC RRM2 RXFP4 S1PR3 SCN3A SH3GL3 SHANK1 SLC23A1 SLC26A9 SLC7A3 SMIM24 SPAG17 SPATA21 SPATS1 SPSB4 SPTA1 SSTR3 SYTL5 TENM1 TLCD3B TMC1 TMEM270 TMSB15A TREML2 TRIM10 TRIM31 TSHR TTLL2 UGT3A2 UGT8 VRTN VSX1 WNT8B XPNPEP2 ZP1

Column: Table7.XLSX-Sheet1-Supplementary_table_15_The_expression_of_genes_in_prognostic_signatures_and_drug_sensitivity
Caption: Click here for additional data file
Genes (8): CD1C DRP2 HKDC1 KCTD19 PTCRA RFX8 TSHR UGT3A2

Column: Table4.XLSX-Sheet1-Supplementary_Table_4_80_common_elements_in_DEGs_and_IRGs
Caption: Click here for additional data file
Genes (80): AQP9 AZU1 BTC CBLC CCL15 CCL20 CCL7 CCR9 CD1A CD1B CD1C CD1E CELA1 CGA CMTM2 COLEC10 CRABP1 CRH CRP CSF2 CXCL17 DEFA4 DEFA6 DEFB1 ELANE EREG FGF16 FGF20 FGF5 FPR2 GAL GDF7 GDNF HNF4G HTR3E IFNE IL12A IL17F IL1A IL27 IL33R IL36A IL36RN IL4 INHBA LCN15 LCNL1 MBL2 MC4R MCHR1 NDP NMBR NPPC NPY NR0B2 NR2E1 NR5A1 NR6A1 NRG3 PAK3 PDIA2 PF4V1 PPY PRKCG PRL PRTN3 PTGDR2 PTH2R RAET1L REG1A RETN RLN1 RORC RXFP1 TAFA4 THPO TMSB15A TNFSF15 TNFSF18 TSHR

Column: Table13.XLSX-Sheet1-Supplementary_table_11_The_gene_expression_in_prognostic_model_extracted_from_GSE29695
Caption: Click here for additional data file
Genes (11): CD1C CELF5 DRP2 HKDC1 KCTD19 PRKCG PTCRA RFX8 TENM1 TSHR UGT3A2

Column: Table9.XLSX-Sheet1-Supplementary_table_7_The_protien_an_protien_interacton_network_of_the_differently_expressed_genes_between_immnotype_A_and_immnotype_B_in_THYM
Caption: Click here for additional data file
Genes (152): ACER1 ACTN3 APOA1 AZU1 B3GNT3 BTC C4BPA CCL20 CCR9 CDH18 CEACAM8 CGA CHRM1 CHRNA2 CHRNA3 CKMT1A CLDN14 CLEC4C CNTN5 COLEC10 CRABP1 CRH CRISP3 CSF2 CYP26C1 DEFA4 DMP1 DPPA4 DRD5 ELANE EREG FAM9A FBXL3 FCAR FGF16 FOLR3 FOXA1 FPR2 GABRA3 GAL GALNT12 GALNT5 GALNTL6 GBP7 GNAT3 GPC5 GPR20 GPR25 GPR37L1 GRIA2 GRIP2 GRM1 GRM5 GRM7 GRPR H1-5 H2AC12 H2AC14 H2AC16 H2AC17 H2AC4 H2AC7 H2BC13 H2BC14 H2BC17 H2BC3 H2BC9 H3C1 H3C11 H3C12 H3C2 H3C3 H3C7 H3C8 H4C1 H4C12 H4C2 H4C3 H4C4 H4C6 HKDC1 HTR1D HTR5A HTR6 IGLL1 IL12A IL1A IL36A ITGA8 KCNJ4 KCNQ2 KRT12 LPAR4 MC4R MCHR1 MEPE MMP13 MMP3 MSLN MUC13 MUC16 MUSK MYBPC1 MYH1 MYH2 NMBR NPY OR10G2 OR10K1 OR10K2 OR10R2 OR10T2 OR13A1 OR1J1 OR1J2 OR1L8 OR1Q1 OR2B6 OR2C3 OR2H1 OR2L3 OR2T8 OR56B4 OR7A5 OR7C1 OXGR1 P2RY4 PPY PRSS1 PRSS3 PRTN3 PTGDR2 PTH2R RAB27B RAET1L RETN RIMS1 RLN1 RXFP1 RXFP4 SCN3A SFRP5 SLC17A8 SOST SPACA4 SSTR3 SSTR4 SUCNR1 TAS1R1 TAS2R3 TAS2R38 TRPC3

Column: Table9.XLSX-Sheet1-Unnamed_1
Caption: Click here for additional data file
Genes (135): C4BPB CCR9 CDH9 CHRNA3 CHRNA4 CKMT1B CLDN16 CLEC4C CRH CYP26C1 CYP2A6 DEFA4 DEFA6 DEFB1 DMP1 DRD5 DSPP ELANE EREG FCAR FGF20 FOLR3 FPR2 FUT3 FUT5 FUT6 GABRQ GAL GNAT3 GPC5 GPR20 GPR25 GPR37L1 GRIP2 GRM1 GRM5 GRM7 GRPR H1-3 H2AC12 H2AC14 H2AC16 H2AC17 H2AC21 H2AC7 H2BC13 H2BC14 H2BC17 H2BC3 H2BC9 H3C1 H3C11 H3C12 H3C2 H3C3 H3C7 H3C8 H4C1 H4C12 H4C13 H4C2 H4C3 H4C4 H4C6 HTR1D HTR5A HTR6 IL36RN IL4 INHBA ITGB6 KCNQ2 KRT23 LCT LPAR4 MBL2 MC4R MCHR1 MEPE MMP3 MS4A3 MSLN MUC13 MUC16 MUC5B MYBPC1 MYH2 MYH8 NDST3 NMBR NPFFR2 NPY NRG3 OXGR1 P2RY4 PAK3 PON1 PPY PRKCG PRSS1 PRSS3 PRTN3 PTGDR2 PTH2R PYGO1 RAB3B RAET1L RETN RTP5 RXFP1 RXFP4 SHANK1 SLC32A1 SOX2 SPACA4 SPSB4 SPTA1 SSTR3 SSTR4 SUCNR1 SYCP3 TAS1R1 TAS2R3 TAS2R38 TAS2R60 TCN1 TFF1 TRIM10 TRIM31 TRPC4 TSHR UGT8 VPREB1 WNT8B XPNPEP2

Column: Table3.XLSX-Sheet1-Supplementary_table_3_The_differently_expressed_genes_between_immunotype_A_and_immunotype_B_in_THYM
Caption: Click here for additional data file
Genes (625): AADACL2 ABCB11 ABCC8 ABCG4 ABHD12B ACER1 ACOT12 ACSM6 ACTN3 ADAM29 ADAMTS19 ADGRB3 ADGRF4 ADH6 ADIG AKNAD1 ALG1L2 ALKAL1 ALOX12B ALOXE3 ANKFN1 ANKRD31 ANKRD33 ANKRD34B ANKUB1 ANTXRL APOA1 APOF AQP12A AQP9 ARFGEF3 ARL14 ARL5C ARPP21 ARX ASCL3 ASPDH ASPG ATP6V1B1 AZU1 B3GNT3 BEST2 BEST3 BFSP2 BHLHA15 BHLHE23 BICDL2 BNIP5 BRINP2 BSND BTBD17 BTBD8 BTC BTG4 C11orf42 C11orf87 C4BPA C4BPB C5orf46 CA1 CA6 CA7 CACNA2D1 CALHM1 CALHM3 CALML5 CALN1 CBLC CCDC158 CCDC185 CCDC27 CCDC38 CCL15 CCL20 CCL7 CCNO CCR9 CD164L2 CD1A CD1B CD1C CD1E CD200R1L CDC20B CDH18 CDH22 CDH9 CDK15 CEACAM16 CEACAM8 CECR2 CELA1 CELF3 CELF5 CFAP276 CFAP300 CFAP52 CFAP57 CFAP65 CFAP92 CFC1B CGA CHRM1 CHRNA2 CHRNA3 CHRNA4 CIMIP2C CKMT1A CKMT1B CLDN14 CLDN16 CLEC4C CMKLR2 CMTM2 CNDP1 CNGB3 CNTN1 CNTN5 CNTNAP5 COLEC10 COX8C CPA5 CPB1 CPN2 CRABP1 CREB3L3 CREG2 CRH CRISP3 CRP CRYAA CRYGD CSF2 CWH43 CXCL17 CXorf49B CXorf65 CYP24A1 CYP26C1 CYP2A6 CYP4F11 DAB1 DACH2 DAND5 DCDC1 DCHS2 DCST1 DCSTAMP DEFA1B DEFA4 DEFA6 DEFB1 DGKI DMP1 DNAH3 DNAJC22 DNTT DOC2B DPF1 DPPA2 DPPA4 DRC7 DRD5 DRP2 DSPP EHF ELANE ELAVL2 ELMOD1 ELOA2 ELOVL3 EMX1 EREG ERICH4 ERN2 ERVFRD-1 FAM184B FAM81B FAM9A FCAR FER1L6 FEZF1 FGF16 FGF20 FGF5 FGFBP1 FGL1 FOLR3 FOXA1 FOXE3 FOXF2 FOXI1 FOXP2 FPR2 FRG2C FRRS1L FSD1 FSD2 FSTL5 FUT3 FUT5 FUT6 GABRA3 GABRQ GAL GAL3ST2 GALNT5 GALNTL6 GATA4 GBP7 GCM1 GDF7 GDNF GDPD4 GFI1B GJB4 GLB1L3 GLOD5 GLYATL1 GNAT3 GOLGA6A GPC5 GPR141 GPR20 GPR25 GPR37L1 GRIA2 GRIP2 GRK1 GRM1 GRM5 GRM7 GRPR GSDMC GUCA1A H1-3 H1-5 H2AC12 H2AC14 H2AC16 H2AC17 H2AC21 H2AC4 H2AC7 H2BC13 H2BC14 H2BC17 H2BC3 H2BC9 H3C1 H3C11 H3C12 H3C2 H3C3 H3C7 H3C8 H4C1 H4C12 H4C13 H4C2 H4C3 H4C4 H4C6 HAO2 HAPLN1 HAVCR1 HEATR9 HEMGN HEPACAM2 HES3 HHIP HKDC1 HMHB1 HNF4G HOXA10 HOXA11 HOXA9 HOXB9 HOXC10 HOXC9 HOXD11 HRK HSD3B2 HSF5 HTR1D HTR3E HTR5A HTR6 HTRA4 HYAL4 IBSP ICAM5 IFIT1B IFNE IGLL1 IL12A IL17F IL1A IL27 IL33R IL36A IL36RN IL4 IMPG1 INHBA ITGA8 ITGB6 ITIH6 ITPRID1 JAKMIP2 KCND2 KCNG3 KCNH7 KCNJ4 KCNJ6 KCNQ2 KCNS2 KCTD19 KDM4E KIAA1210 KLF14 KLHL38 KLK12 KRT12 KRT23 KRTAP5-1 KRTAP5-2 KXD1 LCN15 LCNL1 LCT LDHAL6B LEMD1 LENEP LILRA3 LINGO4 LIPF LIPJ LMAN1L LMX1A LPAR4 LRFN2 LRRC14B LRRC26 MAB21L3 MAGEA4 MAGEA8 MAL MBL2 MC4R MCHR1 MEPE MIXL1 MKRN3 MMP13 MMP3 MOCOS MS4A3 MS4A8 MSLN MSX2 MUC13 MUC16 MUC2 MUC5B MUSK MYBPC1 MYBPH MYEOV MYH1 MYH2 MYH8 MYO7B MYPN MYT1L NANOS2 NDP NDST3 NIPAL1 NMBR NOL4 NPFFR2 NPPC NPY NR0B2 NR2E1 NR5A1 NR6A1 NRAP NRG3 NT5C1A NTMT2 ODAD2 OPALIN OR10G2 OR10K1 OR10K2 OR10R2 OR10T2 OR13A1 OR1J1 OR1J2 OR1L8 OR1Q1 OR2B6 OR2C3 OR2H1 OR2L3 OR2T8 OR56B4 OR7A5 OR7C1 OTOP1 OTOP2 OTOS OTX1 OVCH2 OXGR1 P2RY4 PADI3 PADI4 PAK3 PAPPA2 PAQR9 PAX2 PCDHA1 PCDHA13 PCDHA4 PCDHA9 PCDHAC2 PDC PDE1C PDIA2 PEX5L PF4V1 PGBDF PIK3C2G PITX1 PIWIL3 PKHD1 PLA2G1B PLEKHG7 PLEKHS1 PNLDC1 PNLIPRP2 PON1 POPDC3 POU2AF2 POU2F3 POU4F1 POU6F2 PPY PRAMEF12 PRB4 PRKCG PRL PRMT8 PRODH2 PROKR1 PROX1 PRR15L PRR5-ARHGAP8 PRSS1 PRSS22 PRSS3 PRSS37 PRTN3 PSG3 PTCRA PTGDR2 PTH2R PTPRQ PTX4 PURG PYGO1 RAB27B RAB3B RAET1L RAG2 RAX2 REG1A REG4 RETN RFX4 RFX8 RHBG RHCG RIMS1 RLN1 RNF183 ROPN1 RORC RRM2 RSPH6A RTP5 RXFP1 RXFP4 S1PR3 SACK1A SACK1E SCEL SCGB2A1 SCN3A SDR16C5 SFRP5 SH3GL3 SHANK1 SHOX2 SLC10A6 SLC17A8 SLC22A16 SLC22A7 SLC23A1 SLC24A2 SLC25A31 SLC26A9 SLC28A3 SLC32A1 SLC35D3 SLC47A2 SLC5A2 SLC6A11 SLC6A14 SLC6A18 SLC6A7 SLC7A3 SLC9C1 SMIM24 SNCB SOFU1 SOST SOX1 SOX10 SOX2 SOX21 SP8 SPACA4 SPAG17 SPATA21 SPATA31F1 SPATS1 SPSB4 SPTA1 SRMS SRY SSTR3 SSTR4 ST8SIA6 STOML3 STPG2 SUCNR1 SULT1B1 SUN3 SV2C SVOP SYCP3 SYTL5 TAFA4 TAS1R1 TAS2R3 TAS2R38 TAS2R60 TBX10 TCN1 TDRD1 TENM1 TENT5D TFAP2B TFF1 THPO TLCD3B TLX2 TMC1 TMEM132D TMEM270 TMEM89 TMIGD2 TMPRSS4 TMPRSS7 TMSB15A TNFSF15 TNFSF18 TRDN TREML2 TRIM10 TRIM31 TRIM43 TRIM49 TRIM49D2 TRIM72 TRPC3 TRPC4 TRPM1 TRPV3 TSHR TSPAN19 TSPYL6 TTC24 TTC29 TTLL2 TULP2 TXNDC2 UGT2B15 UGT3A2 UGT8 UTF1 VGLL1 VIL1 VPREB1 VRTN VSX1 WFDC12 WFDC5 WNT8B XIRP2 XKR3 XPNPEP2 ZAN ZAR1 ZBTB8B ZDHHC15 ZFP92 ZIC2 ZNF804A ZP1
